Paper: PMC12727812
Source: Rummagene, which extracts columns of genes from supplementary tables. Genes are given as human symbols even where the study used another organism, and not in the table's order.

Column: 41467_2025_67424_MOESM12_ESM.txt--gene_name
Genes (33): TCF3, ZBTB45, RABGAP1L, RPL26, TRIM28, ATRX, CACYBP, IQCK, UQCR11, MEX3D, VPS35L, RPS5, CTBP1, CACNA1H, NDEL1, GLUL, UNKL, UBE2M, ATP11A, MBD3, MZF1, KNOP1, MAEA, RANGRF, MRPS14, PREX1, SPECC1, AKAP10, UBE2I, KIF26A, GNPTG, TSR3, CHMP2A

Column: 41467_2025_67424_MOESM15_ESM.txt--gene_name
Genes (254): CDK5RAP2, MFSD1, NDST1, PCCA, CUTA, CLN6, FAAP100, TLCD5, SCNN1A, ATXN1L, NELFA, LTBR, C11orf68, PHTF2, CCND3, PGAP6, KHDC4, DDB1, RPP38, TSR3, DRAP1, DCUN1D2, RAB11FIP1, SPART, METTL21A, IRF2BPL, PTPN12, ADAM32, TMEM138, MARK3, RBMS3, ATP13A2, AKAP10, PSMA6, RSBN1L, KDM4C, IGSF21, CERK, PSMB7, DPPA4, PPP5C, HADHA, MIPEP, ZKSCAN8, CD9, MGAT4C, OLFM1, DLG2, PEX13, CYTH2, RCAN1, ZKSCAN4, ATPAF1, ZSCAN26, RGL2, LMTK3, GLDC, KIF7, ZNF821, BICRA, ROMO1, INTU, DPPA2, RAB7A, ZNF519, UBE2I, FOSL1, EMP3, GRTP1, SELENOI, FADS3, PAXBP1, PNMA8A, ERICH1, TMEM143, UNKL, BPTF, LYN, PAPOLG, TBCE, ESRRG, RAB10, CFL1, CES1, C6orf132, PIAS1, TOMM20, FAM117B, ANKRD49, KIFC1, NECAP2, KCNAB2, TKFC, TNFRSF1A, PLPP1, CCDC8, FUT4, GGPS1, ZBTB9, CCDC93, GGCT, RIT1, GRWD1, PTPN11, EFCAB14, C19orf84, SSR2, POLE, GNPTG, B3GALT4, GTF2E2, NOL11, P2RX7, ARHGEF12, TBC1D22A, FADS2, SPECC1, UBXN8, TIAM2, PHF20, SLC38A9, PTK2, AQR, MYO1F, WDR46, FAT3, TTC21B, FAM171A1, VWCE, CYB561A3, CEP112, FEM1B, SMIM11, TRIP12, RERE, ZSWIM9, SLC9D1, HADHB, ACTG1, GSR, SUCLG2, HNRNPR, MUS81, EFEMP2, NEK6, REL, PMPCB, HECTD4, PAM, PHF1, CARD8, PLEKHG6, COL5A1, GON4L, BANF1, DDX18, MRPL28, PSMC2, CREB1, MFAP2, SPATA13, CROCC, CYRIB, RBM39, VAT1L, CCDC85B, ICMT, CD74, GAREM2, MAPKAPK5, AGO2, TAPBP, GLUL, NPLOC4, NFKBIA, FEN1, PITPNC1, ARHGEF2, LSM14A, TCOF1, DNAJC2, TICRR, GARRE1, AMFR, TMEM258, HAUS3, DHODH, NUS1, IFT27, B3GALNT2, OXR1, ST6GAL1, SULT1C2, ZSCAN9, NUDT7, KDELR1, SYNGAP1, ATP11A, ALDH2, RPN1, PRKCA, PREX1, ZSCAN16, DLGAP2, FAM234A, LNPK, NEDD4L, PGBD1, CHRAC1, NMT2, ZNF114, F2R, ICA1, ZNF90, TAF8, DIP2C, ATRX, NICOL1, EIF1AD, F2RL1, FIBP, EIF5, IBTK, EHD2, CRYM, NSD2, CACNA1H, ZBTB22, VSIG10L, FADS1, ACTC1, SYT11, MRE11, C12orf43, SART1, EIF4EBP1, GARS1, ARID4B, DAXX, UVRAG, PFDN6, AXIN1, IQGAP2, PPM1B, PUS10, FBRSL1, TMEM60, GRAMD4, GATB, IST1, ICA1L, TMEM116, ZNF486, RBPMS
